Gene lists read by software from the paper's tables and supplementary files (Rummagene). Names were converted to human gene symbols, whatever the organism studied; row order is not kept.

Genes (8): AREG, BTC, EGF, EPGN, EREG, NRG1, NRG2, NRG3
Column: cancers-11-01423.nxml--EGFR_Family
Caption: types such as the lung, intestine, and the breast. ErbB2 has no known ligands (**Table 1**)  The EGFR family members and their interacting ligands. Adapted from Hynes and Watson [34]EGFTGFAREGEPGBTCHB-EGFEPRNRG1NRG2NRG3

Paper: PMC6826786
